Paper: PMC6017464
Source: Rummagene, which extracts columns of genes from supplementary tables. Genes are given as human symbols even where the study used another organism, and not in the table's order.

Column: molecules-23-00088.nxml--Gene
Caption: related to cancer, but there are few reports of their association with esophageal cancer (**Table 5**)  The hub-bottleneck nodes obtained by the comparison methodACTA2PRKG1GNB1COL1A2ITGA1MYH11COL3A1
Genes (7): ACTA2 COL1A2 COL3A1 GNB1 ITGA1 MYH11 PRKG1

Column: molecules-23-00088.nxml--Gene_1
Caption: related to cancer, but there are few reports of their association with esophageal cancer (**Table 5**)  The hub-bottleneck nodes obtained by the comparison methodACTA2PRKG1GNB1COL1A2ITGA1MYH11COL3A1
Genes (15): ABI3BP CCDC80 FAM3D GNG2 HSPB6 IFIT3 IGK OGN PDK4 PELI1 RSAD2 RSPO3 SBSN SORBS1 SPINK7

Column: molecules-23-00088.nxml--Gene_2
Caption: related to cancer, but there are few reports of their association with esophageal cancer (**Table 5**)  The hub-bottleneck nodes obtained by the comparison methodACTA2PRKG1GNB1COL1A2ITGA1MYH11COL3A1
Genes (10): BICDL2 BNIPL C1orf116 CNFN ERBB3 METRNL PDK4 PRKG1 PRSS27 YOD1
